Paper: PMC9768497 (part 8 of 8)
Gene lists read by software from the paper's tables and supplementary files (Rummagene). Names were converted to human gene symbols, whatever the organism studied; row order is not kept.

Column: Table1.xlsx-S6-Unnamed_5
Caption: Click here for additional data file
Genes (1176): USP27X, TNS2, HIP1, MYO5C, TMEM139, ACTBL2, CCDC136, CPD, PLAG1, RIMKLB, CCDC171, ZNF573, TAF6L, SMAD9, NID1, B3GLCT, HMCN1, CPA3, EXOC2, ERV3-1, NHS, EHD2, ZNF594, TUB, VRK3, MNS1, MBTD1, AHCYL2, PILRB, SMC1A, ARHGAP24, SNX27, KMT2D, IGF2R, PSG6, FPGT, SYNJ2BP, NAA40, PUDP, SLC24A1, RSKR, ANKRD52, USF3, TSPYL4, FAM8A1, ZNF891, PABIR3, ALMS1, KALRN, FANCM, GREB1L, MSI2, CNTNAP1, ITPR2, ABCA7, DDHD1, ENPP1, SH3KBP1, CYP2R1, CYBB, NCKAP5, SEMA3D, ATG16L2, BMPR2, AMOT, FAM161A, CUL7, SETDB2, INTS8, NNT, KMT2E, PRR12, STK38, ARSJ, MBOAT2, BLTP1, AP3M1, CDK5RAP3, TTLL5, ABRAXAS1, AP3B1, MAP9, LPP, SUFU, ZNF439, DNAJC16, ALAD, AMIGO1, EPG5, TBC1D4, ATF6, ZBED3, PDGFRA, CC2D1A, UBN2, TMLHE, WDFY3, MTCL2, KIAA1549L, FHIP1A, CLEC16A, WDR17, ARHGEF28, ICE2, ZNF607, THADA, PTPRS, LURAP1, SHOC1, ABCA2, WDR27, NCKAP5L, SCN8A, ZNF382, CCDC125, TBC1D31, CFAP46, LLGL2, CCDC126, TNRC6B, SLC12A6, NAPB, CPAP, ATP6V1A, ERCC6, DIS3L, ANKRD26, HERC1, MYH10, MRPL19, HACD2, FHOD3, LMLN, PGRMC2, ATRN, MAN1A2, GPR135, SOX5, TMEM260, MTHFSD, ANKRD36C, ARHGEF12, GCNT2, FASTKD1, SLC35B4, NBEAL1, PCDHB16, CC2D1B, COQ9, PLCB4, FAM78A, DLG1, ELP1, VPS13B, DIAPH2, SZT2, RABGAP1L, ATP6V0A1, ZNF483, SCRN1, ORC2, ZBTB20, PTCD3, KIF16B, CASTOR2, ZBTB18, ZYG11B, UBAP2L, TEC, RNF213, AGTPBP1, EEF1AKMT2, GYS1, FBXL7, XYLT2, STAT1, APH1B, GABBR1, RFX1, SLC43A1, EPB41L2, TIAM2, CTSK, HERC2, ZNF331, ADCK1, CLCN3, H2AZ2, ZMYM4, ZNF253, DCTN1, ELMOD2, NCOA6, HOATZ, PIH1D2, HNRNPUL2, DARS2, VGLL3, AASS, PDE5A, UFL1, ODF2L, STAU2, ASH1L, MTHFR, SLX4IP, ADGRG6, ARL6, MPHOSPH9, RAB3D, EYA4, TRIM37, NDUFAF7, ZNF652, PPIP5K1, KIAA1671, ZNF624, ZNF443, ZNF589, RPS6KB1, AKAP13, STRBP, LRFN1, ITGA4, ARL17A, ATR, LRRC37A, KIAA1958, AFAP1, CD109, TTLL7, UROS, MYO1F, POLI, MME, TTC13, EFCAB7, LIAT1, KIF13B, ERMARD, NAPEPLD, PXMP4, KCNAB1, BCORL1, DEPDC5, OTUD7B, CEP68, ANKRD30B, VMAC, DRC3, ARNT, ITFG2, ITGA11, ENTPD5, INPP4A, SLC4A4, ZNF43, ZNF521, RBFOX2, LYPD1, YPEL2, TNC, H2AC13, PKD2, B3GALT9, NEK1, TBL1XR1, ABCA5, ZNF169, FAT3, LMBR1L, AP2B1, STK36, GIT2, EIF2AK1, HECTD4, SERF1B, LIMCH1, SYNE1, VANGL2, APOOL, ANKS1A, MSH5, NOMO1, ZNF165, BTBD9, DSN1, CCDC88A, KCTD19, SLC35A5, FAM217A, ZNF575, TUT4, MICU3, NEDD1, TARBP1, TBC1D19, JRK, PBRM1, ZFYVE9, COL4A5, ELMOD3, IFI44L, WASHC2A, NIPAL3, KATNAL1, USP30, WDPCP, C2CD5, CPSF2, TNS3, SLC38A7, ZNF682, C6orf89, NUP133, SEMA5A, ZC3H10, ZNF214, TBCK, BRD3OS, ARID5B, ANKRD44, ZNF417, UVSSA, TLCD4, ZNF225, KAT6B, L3MBTL3, RGS7, APBA1, SYNE2, TTC12, TBC1D32, TOP6BL, LYZ, VIPAS39, DOCK11, ZNF132, PHF21A, DAG1, PAPLN, ZZEF1, RNPC3, ZNF99, ATP9B, GOLGA8A, TMEM245, APPBP2, GBA1, PPP2R3A, PRKAA2, PRKDC, BCL9, TDRD3, TFDP2, POSTN, CTH, IGF2BP2, DEXI, ZNF75D, STAT6, GTF2I, HOXC6, SCMH1, CPNE3, MEIS2, ADGRG2, EXD2, ATPSCKMT, TSSK4, ZFPM2, BDH1, BAZ2B, SPG11, TUBGCP5, ATP2C1, RASA1, ACACA, TARS2, TMCO6, HOXC9, WDHD1, CENPP, YTHDC2, HEATR5A, EVC, TRPS1, DAB2, KDM8, MSS51, STXBP5L, SLC30A4, ARFGEF3, ICA1L, TK2, ADAM12, PCDHB11, ALOX12, NSL1, ZFP62, KDM4C, EPB41L1, GPHRA, FBLN2, PMS1, RBM43, GOLGA8N, NIPSNAP3B, RCOR3, TMEM8B, LMO7, ARHGAP32, NRDC, GVQW3, RPS6KA6, PDP1, SOS1, CDAN1, ZNF182, ZSCAN26, PCDHB13, NEO1, CENPC, KLHL5, PXDN, ZBTB26, TLN2, STYX, ZFYVE26, ATP10D, GPRASP3, ZNF362, USP33, NBPF3, ITSN1, NFASC, ZNF280D, VPS41, ATF2, FIRRM, DMXL2, GRIN2D, CREB1, FANCI, RFX3, LPIN2, PLSCR4, MYBL1, A1BG, ZNF680, BCR, CDC42BPA, CEP57L1, NXPE3, TUBG2, ABHD10, RELN, PLS1, FBN2, PRDM5, STX17, MAMSTR, UGGT1, SCYL3, IFT70A, TCF4, WDTC1, MGAT4A, EIF3C, ZNF438, BPTF, CDK14, MAPDA, CDH6, LRRC37B, WASHC5, DNAH11, SLC46A3, CLASP2, PARS2, LCORL, FKTN, DNAJB5, TRIM66, MTIF3, C1orf50, NCSTN, ADGRL3, KAT14, PRR14L, HSD17B1, HEATR5B, SLC27A3, DOCK9, USP49, EHHADH, GOLGB1, HMBOX1, UBR4, RNASEL, IGF2BP3, HLTF, SRBD1, NAV1, AP5S1, C1orf226, SMAD3, NINL, EHMT2, GRIP1, GAB3, TMEM50B, ZNF93, SCRN3, DBT, MTBP, SULT1B1, RNF214, TTC28, SEZ6L2, ABHD6, RAB3IP, MAN2B2, CPAMD8, PSIP1, DCAF10, PCIF1, TCEANC2, DDHD2, PIP5K1C, ZDHHC21, GLG1, SAMD15, SMARCD3, ASXL1, DYM, SIM2, TOP2B, KNTC1, PLEKHA2, LDAH, ZNF230, SKAP2, ZNF85, GOLPH3L, BTBD8, DUSP19, ZFP3, ZNF616, HUWE1, MGAT3, JMJD8, LMBRD2, AKAP6, IPO8, KDM3B, ATP11A, LINGO2, HPS3, TMEM117, NME5, TNS1, ZNF691, ZNF559, ATP9A, TP53TG3D, PALM2AKAP2, ZSCAN23, CAD, DRP2, ANKRD23, DHX57, AAK1, FOXRED2, PTPRM, UBE3B, CCDC85A, PPP2R5D, UTRN, TSC1, ATP11C, PTPRG, RUNX2, SAMD9L, SEC24D, APPL2, FRMPD4, CNTLN, PTPRJ, GIGYF1, USP21, GALNT5, PTPRA, FBN1, INVS, CELSR2, GLMP, CCAR1, RTKN, NDUFA7, NCOA1, POLA1, ZNF852, CKMT2, ZNF713, UMAD1, PIGM, MICU1, DOCK6, KLF12, PREPL, MYO18A, PER3, LRP1, HTR1D, SEC22C, LRP2BP, ZNF606, CDKL2, TFAP2A, SEPHS1, LARGE2, ZNF512B, ZDHHC2, GOLGA2, ZFAT, ERBIN, LMAN1, NALF1, MNMIP1, KCTD7, BBX, SYT14, AFDN, NEMP1, GPNMB, SLC35E2B, ABHD2, CSTF1, MAP4, MITF, ZBTB37, ZNF138, ARHGAP35, AGO4, ARID2, PPP1R13L, MACF1, SEL1L, GPSM2, FUT2, CLCN5, SPRED3, DNAL1, GRAMD4, SCAPER, ARHGAP17, FAM184A, CLK2, RAB6B, RABL3, PCLO, MTMR10, PPWD1, SEC14L1, ZNF613, INTS9, AKT3, SPTLC2, ZNF318, BRCA2, TTBK2, KCTD21, N4BP2L2, SNX19, NEK9, SNRNP200, ARID1B, NFIB, ERBB2, KIAA0513, ZNF827, BLTP3A, ALDH5A1, DDR2, CDH18, CYB5R4, MTR, MADD, GCNT1, SDCCAG8, PCDHGA6, SLX4, ZBED8, IPO9, DMAP1, NFIC, DNAJC27, NFS1, TRAPPC11, HLCS, TRMT1L, CLOCK, SYTL2, ZKSCAN7, TTC14, PPIP5K2, FMO5, BLTP2, NUMA1, MLH3, ZBTB40, WDR5B, PAFAH2, DDX60, ARHGEF9, PLEKHH2, FGD4, MINDY1, SLC26A2, CCDC7, KLHDC10, TMEM106A, VMP1, STAG1, SLC16A4, LUZP2, TRMT10B, RGS17, PEX2, PLA2G12A, EFCAB14, BICC1, SLC9A7, LRRC75A, MTMR4, TRMT10A, CA5B, RGP1, NUDT12, CRIM1, TPR, GOLGA1, MUSK, RHOT1, ARMC2, SMIM5, CPZ, LIG3, PRR3, SCAMP1, CTNS, PCDHB9, EIF4G3, CORO2A, CCL28, ERMP1, HSPG2, FBLN7, AKNA, RAB9B, APBB2, ZSWIM5, ARB2A, EDDM13, RFX2, DNASE1, ATP7A, DENND11, CFAP210, SCUBE3, ZNF609, TSC2, CALHM5, SENP7, KLHL27, BRWD3, SNX30, CEMIP, NXF3, ABI2, FGF5, AFG2A, ANAPC1, NBAS, VPS8, FOXP2, PHLDB2, GFI1, RAD17, PRRX1, NR6A1, TBC1D8B, NUCB2, TMEM178B, DNAJC30, CACNA2D1, PFAS, MED7, GOLGA6L9, USP28, CHD6, PIK3C3, RUNX1T1, COG8, MAML2, DOCK3, MECOM, DENND5B, LIPE, ZNF385B, STX7, CFAP57, DPY19L4, PCYOX1L, FRY, TICRR, DTNB, CTSS, CPLANE2, FTO, ZKSCAN1, CYP24A1, GALNT13, FBXL2, NRXN3, VANGL1, PI4KA, ZNF480, DENND4A, VPS13A, PDGFD, LAMA1, GGA3, PIK3C2B, SCFD2, FKBPL, WWC2, SFXN2, PACS1, TANC2, FDXACB1, PLCG2, CDKAL1, CROCC, NHLRC2, SH3D19, HOOK3, DROSHA, MAML3, HOXC10, PROSER3, SKIC3, TRIM5, PAPPA, SMARCC2, ARSD, MIA3, DOCK7, PGM2L1, SPIDR, TCAF1, DSTYK, WNK3, HYKK, SMARCAL1, PAPPA2, SLC11A2, LTB4R2, EEIG2, MDC1, ANKRD18B, MAGI3, R3HDM2, APC, EXOC6B, HACD4, VPS39, IRAK1BP1, SMIM8, TP53BP1, KIF24, WIPF1, C18orf54, NMU, ZHX3, TXNRD3, VPS54, FSIP2, NCAPD3, ZSCAN20, PIAS3, AASDH, ZNF618, SARS2, PIGV, IFT172, NMNAT1, SHPRH, ZNF248, FABP3, FAM120B, PPP1R12B, TENT5B, MYO1C, TMEM106B, FAM120C, VPS52, NR3C2, CNTRL, MBD5, CDRT15, SYNGAP1, DPP8, ZDHHC23, GTF3C2, TRIQK, ZNF793, JAK3, CCDC14, ZNF493, PPP1R21, SPTBN1, TIA1, AGO1, RAB36, GOPC, ZNF429, ANK2, TMEM79, ARID4A, ARHGEF17, ADGRA3, CTBS, PMFBP1, AP5B1, GSTCD, PHIP, TLN1, DLX6, FAM13A, SENP8, MAGEC1, DDX60L, EDEM3, NACAD, ENAH, GNS, KCTD20, BTN2A2, ARHGAP29, TEX22, DSC2, GPX8, CABLES2, PEX19, CTNND1, THSD4, FANCB, KANSL1L, KCNMB3, RIBC1, COL1A2, EIF2AK2, XPNPEP3, LYST, DENND1B, ROBO1, MRTFB, KRTCAP2, CCDC39, CDK5RAP2, CLK4, ZNF66, PRUNE1, MYCT1, KCNIP2, ALG10, FBXL20, PARP9, FMO4, ZNF70, CMTM1, USP19, MFSD8, APBB1IP, ZNF396, CLSTN1, USP54, ZFHX4, MED12, COL4A4, MYO9A, ZNF106, TET1, BBS10, COX15, CEP152, DIS3L2, GIN1, RUFY3, TRRAP, ANKRD28, R3HDM1, TMEM94, CABIN1, KLHL36, PABPC4L, HOXB3, NPEPPS, LRRC37A2, MARF1, MPP2, SYNRG, DEFB131B, TECPR2, ATG2B, BRD3, UBXN2B, SSBP2, MMUT, STAT5B, CCDC149, TRERF1, VPS13D, PCYOX1, GLIS3, ZNF605, FAT4, REEP3, FN1, CPLANE1, ZNF391, NUP210, VPS50, ARMCX4, SLC16A7, RNF157, CDC27, PHF6, STXBP5, KDM5D, DMXL1, CEP250, PCDHGB7, TNIK, RPS6KC1, SLC30A6, MTOR, USP34, IL17RD, GKAP1, CCNF, NRIP2, SPTBN2, SUOX, RAB3B, BTN3A1, PCDHGA9, PLEKHG2, KLHDC1, VASH2, ITGA5, SLC9A6, DNAJC13, CALCRL, CDC14B, CTNND2, CEP290, TENM3, ZNF610, PUS7L, SLC30A9, SBF2, ARHGAP6, PEX1, CACNA1A, GALC, DENND3, PGPEP1, HEMK2, DYNC1H1, TRIM58, RNF150, TAF9B, PRRT3, MDGA2, ZKSCAN8, LMTK1, CCDC66, POU2F1, MPDZ, CHRM2, NCOA2, DYNC2H1, C6orf163, PHLDB1, HLA-DRA, STAT2, TRIM17, RB1CC1, VPS53, PTPRF, DST, ZFP14, ZNF81, TOX, UBE4B, TRPC4, ZNF471, ZNF571, PSKH1, ETFBKMT, PSG9, NBEAL2, DCAF5, PRR36, GPR85, CERT1, DENND4C, ZNF556, SLC7A2, MRE11, SAMD9, DIPK1A, PHKA2, CUL9, CEP97, KIF27, USP9Y, POGLUT3, PDK1, CEP192, NSD2, DOCK10, TNFRSF19, ZNF514, KIAA0586, ATG2A, CATSPER2, EGLN1, XRN1, TRO, SEMA6A, MOCS1, ABHD18, METTL15, ZNF681, ZNF638, KIAA1143, RBBP9, IFT38, NFIX, ZGRF1, NHSL2, NLGN2, POLQ, FER, LRCH3, ZNF774, GIPC3, EPB41L5, CCDC120, DCHS1, ZNF221, SSH3, INTS3, ITFG1, ZNF397, CEP162, USP24, CEP295, MBTPS2, UBR2, GIGYF2, DFFB

Column: fgene-13-1088943.pdf-0-mRNA
Genes (20): CYBB, SORBS2, PDE7B, LHX3, DIO2, AREG, GREB1, HLA-DRA, ANGPTL4, SH2D2A, ASPM, SIM1, BTG2, PLEKHA6, CSF3, C1QTNF3, GDF15, MUSK, DACH1, HSPA6

Column: fgene-13-1088943.pdf-2-mRNA
Genes (20): AKR1C3, DPYSL4, PARP8, FBLN1, BEX1, CPNE8, SOX5, MACROH2A2, EXOC3L2, HSPA6, TLR4, OVGP1, IL24, FBLN2, SLC7A5, KYNU, LUM, GRB7, NUP210, F2RL1
